Paper: PMC12981794
Gene lists read by software from the paper's tables and supplementary files (Rummagene). Names were converted to human gene symbols, whatever the organism studied; row order is not kept.

Column: v1.xml-Table_1-GENE
Genes (105): TXNL1 GNG2 PINK1 LTN1 PECAM1 SQSTM1 CTNND2 MACROD2 F2 ETFA SCARB2 ISYNA1 UBE2F SLC6A1 SLC6A11 DNM1L SYPL1 BIN1 PLXNC1 RAP1GAP2 NUTF2 PLCL1 CANX BACE1 CUL3 VAT1L SEZ6L2 AKR1C3 JUP CLYBL ITGA6 ADAM10 DAG1 PLD3 CAMKV EFHD1 HSPG2 P4HB QDPR CTSB STK11 ABAT CYRIB NRXN3 NPC1 ADH5 RAB21 NECTIN2 CLU FLNB LSAMP BCAM PTPRD AMPH SPON1 SLC2A13 AHNAK2 MEF2C SDHB IGFBP2 UQCRH DNMT3B PRKN LAP3 SPATA21 LRIG3 ANK1 CDK5 NSF COL18A1 ALLC NRXN1 PSMC6 MACF1 CRTC1 NCAM1 VSNL1 PARK7 GAPDH CNN3 CCT3 PRDX3 LRPPRC SYNPR RPH3A RAP1A ADCYAP1R1 ALCAM DNER RACK1 VAPA SERPINF1 GMPR LCP1 DNMT3A UCHL1 CFAP46 MKLN1 CLEC3B GPT2 MOG APOE EFNB1 PNP CACNA2D3
